Paper: PMC9669015
Source: Rummagene, which extracts columns of genes from supplementary tables. Genes are given as human symbols even where the study used another organism, and not in the table's order.

Column: 41598_2022_22479_MOESM2_ESM.xlsx-Sheet1-Symbol
Caption: After analyzing the prognostic value of NFU**1**  Supplementary Table 1
Genes (99): ACAA2, ADH5, ALDH9A1, ALG2, ANKRD46, ATP5PB, BCAS2, C1D, CCNDBP1, CD46, CGRRF1, CHMP5, CLN5, COPS4, CSTF1, CTR9, DCAF11, DCTN3, DDX1, ETFA, FASTKD2, FBXL5, FBXO3, FBXO7, FBXO8, GABARAPL2, GALK2, GNB5, GNE, HADHB, HDHD2, HELQ, HNRNPH2, HNRNPK, IBA57, INIP, INTS14, ISCA1, JKAMP, KBTBD4, KLHDC2, KLHL9, METTL14, MFAP1, MMADHC, MMUT, MOAP1, MRFAP1, MRPL44, MRPL46, MRPL49, MRPL50, MRPS14, MUL1, NUBPL, OCIAD1, ORC4, OSBPL1A, PALS1, PEX19, PIGH, POLR2C, PPM1A, PPP6C, PRPSAP2, RAB14, RBM18, RCHY1, RDH14, RNF20, SDHD, SENP8, SETD3, SIRT5, SKIC8, SKP1, SLC39A9, SMIM7, SMU1, SNAPC3, SPTLC1, SRSF8, SUCLA2, TBC1D19, THTPA, TIMM21, TMEM59, TOM1L1, TOPORS, TRMO, TRUB2, TSG101, TSPYL1, UBE2D3, UFSP2, VAPA, WDR20, YWHAE, ZNF181
